Source: Rummagene, which extracts columns of genes from supplementary tables. Genes are given as human symbols even where the study used another organism, and not in the table's order.

Genes (8): MT-ND2, MT-ND4, MT-ND3, MT-ND5, MT-ATP6, MT-ND6, MT-ND1, MT-ND4L
Column: pbio.1002197.s001.xlsx-Fig_6A-QPCR_Relative_mtRNA_levels_in_Control_and_pprA_mutant_larvae_Data_is_normalized_to_mitochondrial_precursor_RNA; pbio.1002197.s001.xlsx-Fig_6A-Unnamed_8; pbio.1002197.s001.xlsx-Fig_7D-QPCR_Relative_mtRNA_levels_in_Control_and_bsfSH1181_mutant_larvae_Data_is_normalized_to_mitochondrial_precursor_RNA; pbio.1002197.s001.xlsx-Fig_7D-Unnamed_7; pbio.1002197.s001.xlsx-Fig_7E-Unnamed_6
Caption: activities of individual ETC components from whole cell lysates (Fig 6D) or isolated mitochondria (**S1 Data**)  Excel spreadsheets contain the numerical data.(XLSX)  Click here for additional data file

Genes (9): CNGA1, MT-ND3, MT-ND2, MT-ND1, MT-ND5, MT-ATP6, MT-ND4, MT-ND4L, MT-ND6
Column: pbio.1002197.s009.xlsx-Sheet1-Unnamed_1
Caption: 10 s and 60°C for 30 s. The primer sequences used are provided in **S1 Table**  List of primers used for RT-qPCR.(XLSX)  Click here for additional data file

Paper: PMC4503542
